Paper: PMC10264594
Source: Rummagene, which extracts columns of genes from supplementary tables. Genes are given as human symbols even where the study used another organism, and not in the table's order.

Column: Data_Sheet_1.docx-0-Gene_name_chicken
Caption: and receptor (CX3CR1). Our experimental results suggested that both CD80/CD86 (Figure 3C) and CX3CL1/CX3CR1 (**Supplementary Figure 1A**)  Click here for additional data file
Genes (8): RUNX3, IL7R, KIT, IL17A, IL25, THY1, IL22, GATA3

Column: fmicb-14-1153922.pdf-4-Gene_name
Genes (17): CXCL8, CD80, KIT, TRD, TARP, IL7, IL10, TBX21, IL6, CD8A, IL5, CX3CR1, CX3CL1, GATA3, CD86, IL7R, CD4

Column: fmicb-14-1153922.nxml--Unnamed_0
Caption: primers for CD4, CD8, CD127, CD117, GATA3, etc., were designed using the Primer-Blast tool (**Table 2**)  Primers for qRT-PCRH9-HACD4CD8CD80CD86CX3CL1CX3CR1IL1-βIL10IL6IL8TNF-ATGF-BBNK21TARPTCRDId2GATA3IL7CD127CD117TBX21RORαRORγtIL5IL13IL17IL22IFNαIFNβIFNγTLR7TRIFMyD88IRF-7β-actin
Genes (23): TLR7, TRD, IL22, IL7R, GATA3, TICAM1, IL13, CX3CL1, CD86, IRF7, TBX21, IL17A, IL7, CD4, TARP, CX3CR1, IL6, IL5, CD8A, IL10, CXCL8, KIT, CD80
